Paper: PMC7938126
Gene lists read by software from the paper's tables and supplementary files (Rummagene). Names were converted to human gene symbols, whatever the organism studied; row order is not kept.

Column: main.nxml--Unnamed_0
Caption: and Fiber Disease Research Department, Plant Pathology Research Institute, Agricultural Research Center, Giza, Egypt (**Table 1**)  Geographic origin, host plant, and previous crop of Fusarium isolatesF1F2F3F4F5F6F7F8
Genes (6): ATP5PF F5 F3 F7 F2 F8
